Paper: PMC11493973
Gene lists read by software from the paper's tables and supplementary files (Rummagene). Names were converted to human gene symbols, whatever the organism studied; row order is not kept.

Column: 41419_2024_7110_MOESM2_ESM.xlsx-gene_exp_significant_with_symbo-Gene_ID
Genes (1277): MED12L, LRRC55, DST, LACTB, NEDD4, TBK1, PGBD5, TET2, ZNF92, FAM117B, HOOK3, PRF1, ZNF484, BAG4, NAE1, ARMH1, KDM7A, MOB1A, DGKE, TMEM176B, KCNT2, ASPM, PUM2, SCUBE1, ANKRD29, EPB41L4A, KIF21A, KIF3A, OPA1, FBXO24, ARPP19, B4GALT4, AK6, TMF1, MBP, SERPINE1, ZZZ3, EEA1, GPNMB, MITF, CD38, CCDC6, TNF, ALPL, NAA25, LY75-CD302, STXBP4, IFITM10, ERAP2, USP16, CDKL5, RO60, ZNF711, GBGT1, CFAP45, RBM15, CCP110, GRAMD2B, SLC60A1, CEP83, ITSN2, DENND5B, AP4E1, ZNF699, TMEM263, PHACTR2, KIF17, SS18, LCORL, USP38, TLK1, ZNF529, ZNF25, CIP2A, ZBTB10, SCX, FAM199X, WDR72, YOD1, SLC16A7, COL15A1, LRAT, TOP2A, NXT2, SYNGR4, RRH, PHIP, TCEANC, ZNF292, RAB39B, MYLK3, FSBP, KIAA1586, CCDC186, WASHC4, C4orf36, TLR4, SLC25A34, KNL1, ZCRB1, YJEFN3, ICE1, PIPOX, SASS6, C13orf46, TFAM, ABHD14A-ACY1, RSBN1, FAM133B, ACTA2, SUCLA2, ANKRD46, ATR, LAMTOR1, TMPRSS2, CEBPZ, CCAR1, RB1CC1, EIF5B, MAP7D3, CAPN14, SLC36A1, KIF5C, TAF5, GMFB, TMX3, KIF14, CAPZA1, AIDA, ZNF449, MTBP, PANK3, STRN, NEK4, SNTB2, GOLGA6L10, KIF20B, PFN4, OR2I1, RAPGEF6, RBM27, OSTM1, MAN1C1, FNIP1, SMC3, GPRIN3, AKAP5, DEPDC1, SYT3, ZNF644, KCTD12, ADGRG6, ALMS1, SACS, ATAD1, NRIP3, SLCO2A1, PLA2G1B, TNXB, DCLRE1C, TAB2, SERPINB4, DYRK2, IL17C, EHBP1, TRPM7, MOB4, DSC2, IFT27, GP1BA, CEP350, CPXM1, CCL5, CENPK, ATP11C, DDX46, CLCA2, ELFN1, SESN3, SLF1, ARL5B, GOLGA7B, WDFY1, UCN2, MIGA1, SLC23A1, ATP2B4, CAMSAP2, ASCC3, EDN2, SGO2, ZBTB6, PERM1, RBL1, TRMT1L, XRN1, DEPDC1B, ATAD2, LRRCC1, INPP4B, MBTPS2, CUL5, SEPTIN11, WDHD1, MIB1, RPGRIP1L, MALT1, LMTK3, NUDT13, CARF, CEP162, C18orf54, DIO2, L1CAM, GADD45G, KATNAL1, PTBP2, GTF2H2C, ZDHHC21, CTSF, HIPK3, RC3H2, SMG1, NAP1L2, HCAR3, CLEC2D, ACAP2, LTN1, DNA2, DIAPH2, CENPE, DNAAF8, SAXO5, RIPOR3, OSBPL5, PDE8B, TIMD4, DGKH, RANBP2, ARHGAP30, DENND1C, ANKRD18B, PLCXD2, GLI1, ADRA1D, ZFC3H1, ZNF518A, ZBED6, DAAM1, CHN2, ALOX12, ANGPTL6, ACVR1C, CHIC1, KLF6, HELB, GNA13, ROCK2, HDGFL3, BBX, TAF1A, CAV2, FAIM2, ITGA10, TCP11, WDR86, PLEKHA1, ACOX2, SLC27A1, EPRS1, ZNF678, PPAT, MPHOSPH9, FOSB, PIBF1, PCDHGA10, C4B, SBNO1, GNAT2, FAM86B2, CORT, OXCT1, SEMA6B, SNAPC1, FAM161A, FAT4, KAT6B, APLF, KLHL15, FGD6, PBXIP1, RIBC1, ANKRD33B, CLOCK, PAPOLA, MCM8, CFAP70, NUFIP2, MOB1B, CIMAP3, SGMS2, KPNA5, SOCS4, ATG2B, ESF1, RHOBTB3, BMF, JMJD1C, KIF15, CHGB, GPR162, SLC5A3, AKT3, DYNC2I1, STAR, HSD17B14, TTK, DNM1L, KLF12, RMI1, PSD3, PTAR1, MYH3, MGAT4A, H4C1, ABCE1, GCC2, BICDL2, IFNAR1, CACNB2, ERCC6L, RIF1, RSF1, TMEM117, VPS50, POLR3G, SLC4A7, KRT32, DBT, ZCCHC3, TBL1XR1, ASAP1, FKBP3, CRYBG3, OSBPL8, SLC12A2, E2F7, PTCD2, TP53INP1, OXTR, ZNF641, EREG, P2RY6, SIKE1, SECISBP2L, H4C3, EOGT, SCN5A, NEMF, SSX2IP, FCF1, RALGAPA1, ZNF770, GFOD1, CCDC68, RENBP, MIPOL1, TMTC3, RINT1, DOP1A, SEC14L5, PLEKHG1, MIS18BP1, PRRT1, DMXL1, MDM2, MLH3, PTPN20, MYCBP2, SAMD9, GAS2L3, XYLT1, RGPD8, FRS2, TAOK1, KIF12, DNAJC25-GNG10, MDM4, RDH5, CHD1, SLC26A2, IL1A, STAG1, LIN7C, RBBP8, CPNE5, SOWAHD, ABCB1, ANKRD50, NF1, SAMTOR, PRPF40A, PRKD3, FGD4, TRIQK, DIPK1A, TMED8, FSTL5, POPDC1, BTBD19, PRPF39, FAM184A, NEGR1, EMC2, DNAJC24, TMOD3, ARFGEF1, SMC6, TRIM74, NCEH1, ABCF2-H2BK1, SMARCAD1, IL11, TAF13, GALNT5, RTL3, MACIR, TRDMT1, SQSTM1, DYNLT3, MYSM1, CRPPA, ZNF451, TBC1D12, JAK2, INTS2, MAP1LC3A, PIK3CA, IFT80, TTC14, RASA2, AP1S2, EPHA7, PLA1A, EIF4H, AASDHPPT, MAP4K3, CA2, MGP, RFX7, LPP, NAP1L3, CYP21A2, CCSAP, SPOPL, PXK, CCDC18, SLFN12, CCDC66, BMP2K, PAQR3, DENND6A, RRM2B, C4orf54, EEIG2, CYS1, ADISSP, EVI5, LILRA6, SNX32, GOLGA4, LGI3, RTN4R, MSC, ADPRH, PDZD8, STAG2, ZBTB38, FER, ZDHHC17, MBNL2, NR4A2, CEP295, R3HDM1, CCNH, ARAP2, BEST4, PCM1, PPM1L, SYCE2, IBTK, VTI1B, XPO4, GPD2, MIOS, ANKRD26, GABRR2, MAMLD1, PRUNE2, DAAM2, LMNTD1, ENPP4, MBNL3, IFT74, CACNA2D1, VRK1, CSF3, NIPA1, UFL1, C4A, TPH1, MAP1B, FOXB1, BRIP1, SLC39A6, MED26, PBRM1, AGMO, RWDD3, ATM, SAA4, LNPEP, VPS54, AKAP12, CCDC15, TMEM98, CCNT2, RAVER2, DMXL2, ANO5, PLS1, CRISPLD2, STIMATE-MUSTN1, ROCK1, SNRNP48, KIAA0586, TMEM64, H4C4, SYNE1, SYDE1, LARP1B, MBOAT2, ZGRF1, RAB27B, RNF19A, NUP58, STK26, FREM2, IGFBPL1, RASEF, WIPF1, H4C2, HSPA4L, TGM4, ADAMTS1, LIG4, IL17REL, LYSMD3, PIK3CB, OSTC, DOK7, KAT2B, VPS13B, NBPF19, SCFD1, KLB, ENTPD7, KRAS, EIF2S2, DZIP3, NUF2, CATSPERG, RNF17, RGPD6, PCNX3, KCNQ4, EAF1, TMEM151A, FBXO32, ZNF260, HABP2, HDIP1, F3, POU2F1, VSIG2, ULBP1, RBM24, LRRC8B, SMC4, RNF182, ALS2, PGAP1, RBBP6, CFAP43, NCAPG, BAZ2B, SEPSECS, PYROXD1, GET1, CPAP, C1QTNF5, IMPA1, SKA1, PMAIP1, RUNDC3B, TPR, SOS2, SREK1, ANKRD36, INO80D, DNTTIP2, RPAP3, GPR146, CFAP54, ZNF630, IDI1, FRMPD3, C22orf15, NFIX, ZNF440, CYTH4, SCAND3, PEDS1-UBE2V1, USP47, PBK, UTRN, HELZ, HSPH1, NHLRC2, TAF9B, ABCD3, RNASEK, MRS2, ERLN, SHPRH, MAF, MID1, NIPBL, NEMP1, SLC6A11, NRIP1, KCNE4, EXPH5, LOC128125814, NBPF10, RICTOR, KCNC3, SMIM5, PCNX4, ZNF491, NBN, ARFGEF3, EMB, DICER1, FKRP, MED13, PAX5, CPEB3, RPRML, PMS1, CAB39L, LRRC24, HYDIN, SUCNR1, KCTD9, FGF11, SETD2, BACH1, FAM110B, C5AR1, DNAAF19, SLC35B4, APOOL, CD2AP, SEMA3C, MEOX2, RAB23, DHX29, LARP4, ZFX, OTUD6B, NEURL2, RNGTT, ZNF215, TUBGCP4, MAX, CEP120, WDR89, NEK7, EXOC5, NPC1L1, SMIM12, ANKRD36C, DNAH11, UTP23, STXBP3, CDS1, TMEM163, DHX36, FEM1B, CCDC32, KPNA7, DNAH7, PIK3C2A, DCLRE1A, SPIN1, MFAP2, DDX21, PRRT3, PPP1R18, RIMOC1, TRAM1, CEP152, GANAB, JAZF1, SH2D7, RAB30, CHM, TCIM, TOPBP1, UBA5, YES1, PTPDC1, CEP126, ARC, VPS37A, RIMKLA, MTUS1, SGTB, FAT3, IL6R, LNPK, BIRC6, SPTSSB, SMN2, SLK, AHI1, SERTAD4, IKZF4, MGA, GNPNAT1, CCNE2, ASB2, DLG1, ARL5A, GSX2, SREK1IP1, ODAD1, ZC3H6, APAF1, BLNK, RNF138, SORCS2, DIPK2A, CREB3L4, PDHX, SLC30A4, UGGT2, TRIM36, DBF4, TASOR, PAPPA, ADHFE1, FERRY3, RSPH1, AKAP11, KIF18A, YPEL1, POLI, NEXN, C1GALT1, SCD, SWT1, CFL2, RDX, NEK1, TRIM23, SVBP, ZDHHC18, ACADSB, FAM111B, DKK1, SKIC3, C2orf69, ARHGAP12, PODXL2, LCOR, CCDC88A, LRRC40, RAB8B, SHD, NOC3L, HSD17B2, MAP4K5, FAM171B, OTUD4, MAP9, RRP15, EDEM3, HYCC2, FCHO2, RFX8, ZHX1, SERPINA3, CCDC183, AKR7L, PLIN5, CAPRIN1, LAIR1, LRCH2, GCNT4, LIFR, IDE, TAF2, CLVS1, DLAT, HCST, BLTP1, THOC2, EIF4E3, C11orf21, NEDD1, KIF5B, CLSPN, MMP9, BCLAF1, GBP3, MTX3, FGF2, IL6ST, TNFAIP6, TEAD1, RAB28, GTF2H2, RALGPS2, ZNF501, KATNAL2, STS, NUP50, SEC24A, SOCS5, RBMS1, AGO3, PARD3B, SEC16B, ZDHHC20, DCAF13, PPIG, SPHK1, IGFBP1, MEGF9, CACFD1, COMMD8, FAM3C, ELL2, RUFY2, CCBE1, PPP4R4, PAXBP1, UCHL5, PGM2L1, UBD, ZNF280C, BLM, DNAJC2, C17orf107, TCF4, SRFBP1, ATP11B, SMCHD1, CMAS, TUT4, SFT2D2, QPRT, VPS13A, RPRD1A, NBPF20, HMCN2, AFG2A, EDARADD, SYT15B, ANLN, CLDN16, DNAH14, GNB4, ZC3HAV1L, KTN1, RLF, NAA16, ZBTB41, TNFSF15, DYNC2H1, LRCOL1, SP4, CIART, REL, MIS18A, VGLL4, IL1B, ACSL6, AGL, GNPTAB, MSANTD4, APLNR, SCML2, MTMR9, DSG3, FLG, SMC2, GOLGB1, ZNF618, SYNGR3, FIBIN, PIWIL1, DLC1, ARHGAP4, ARID2, OLFML2B, RAD18, ZNF614, LGALS2, PTBP3, LMBRD2, NPAT, KLHL28, FBLN2, ARHGAP28, QSER1, NPR2, USP15, PCDHGB2, KIF11, DEK, RAPGEF2, WDFY3, BDP1, PPP6R3, NPY5R, CENPQ, IL1R2, CPNE3, VGLL3, CD96, REV3L, BIRC3, ZNF681, KDR, DCAF17, PAG1, UHMK1, ZC3H13, ESCO2, B3GALNT2, GPR152, TDO2, TSNAXIP1, CHUK, CEP63, SELENOI, RTCA, CIMIP5, BBC3, GARIN5A, HECTD1, CLDND1, C1S, ARHGAP42, U2SURP, B4GALNT3, TUBB8, ETAA1, ZFYVE16, PLK4, H4C13, CENPF, PUS7L, DNAH3, CPLANE1, MTR, ABCA5, JKAMP, PRKG2, TTC21B, ITGA6, CITED1, FSIP1, PLCB4, DTWD2, BORA, SEC24B, TMOD2, PPP4R2, USP25, SGSM1, PKN2, DENND1B, HAUS6, THSD7A, C20orf141, SBK3, SULT1C4, TDRD3, VAMP7, MYBL1, PCDHA10, IRAK2, H3C8, EPM2A, PCDHA11, RNF6, SLC2A3, UBASH3A, CDK5R1, CEP97, LMNTD2, BIRC7, SCAF11, ASAP2, RFK, PEX11G, KCNK7, MICU3, CCDC138, TASOR2, IL10, UTP20, AP1S3, NCKAP1, EIF1AX, NBEA, NIPAL1, PTPN11, ZYG11B, ATAD5, MYO9A, BIRC2, GPER1, CD7, VPS13C, PDE5A, GLS, BMI1, ERP27, ANKRD18A, ZNF658, TSLIG3B, TXNDC16, VSTM5, PGAP3, FAM169A, OSGIN2, DNAJC6, MPP4, C1QTNF6, ZNF654, TWF1, PPP1R12A, UBA6, SLF2, RAD17, HAUS7, NFATC3, NRCAM, ZNF510, EFCAB7, ME2, COLEC10, NIN, LSM6, CCDC181, DENND2C, PODN, C5orf24, ZNF177, TRIM32, SCTR, BAHD1, GC, NDUFAF4, USP34, CAPN7, MFSD6, FRYL, CDKL1, KCNK10, NR5A2, ARHGAP18, LATS1, POLR1F, SLC38A3, DDX60L, RPS6KA6, AGTPBP1, NMT2, FHIP2A, SLC16A6, MUC2, NDFIP2, AGPAT5, NAA15, ATOH8, FAR1, SENP7, DNAJB14, UPF3B, CUL4B, PTPN13, CASP8AP2, MNS1, LRRC58, TLCD4, RASSF8, PRKACB, AGPAT1, CALU, ATRX, STARD4, RNF225, CD22, ILDR1, GGT5, HSPA12B, SETX, MARK1, MIER3, TTC3, HACD2, RASA1, HIF1A, MUC5B, RANBP6, ALKBH8, ARL14, OGFR, ECSCR, AGO4, AHCTF1, RAB11FIP2, CSPP1, USP53, FAM91A1, MACROD2, TMEM239, ZNF280B, ZNF195, CEMIP, FST, PCDHGB7, PRMT3, SNX13, CENPC, TMEM47, GDF15, PPP2R5E, TRABD2A, PDS5A, DEPP1, CEP135, NCKAP5, MMS22L, PDE2A, BMAL1, UAP1, RTKN2, LRRC7, ERVW-1, ATAD3C, LPGAT1, SNX10, DNAJC10, DMC1, TNFSF18, TBX15, USP1, DCPH1, CXADR, EIF3J, HPGD, FGA, GPR180, CWC22, CCDC14, SPDL1, LMLN, IPMK, SLC7A11, LRRC49, AKAP9, PNN, DNAJC13, C21orf91, G2E3, TMEM154, KRR1, CALD1, TMEM131L, CACNA1G, VASN, KIF1A, NAB1, FASTKD1, GPR3, POLR3B, ICE2, FKTN, FNDC3A, MRTFB, USF3, CRIM1, SIRT1, TNS1, DDX60, IL19, CCNJ, SYT1, CHRNA10, RAI14, BEND6, ATP5MGL, CASD1, DLX6, RAD50, MYO5A, PTPRCAP, DNAJB11, SUZ12, FAM9B, ZBTB34, SP9, ADGRF5, SPIN4, ARL13B, PIWIL2, GPX2, MAP3K21, CILK1, SUCO, ECT2, STRN3, ABCB10, SCYL2, SLTM, NRG4, TERT, RASGRP3, DDI2, TBC1D5, BOD1L1, GPRC5D, CBX5, WDR35, SCGB2B2, BTBD16, PIGK, SIGLEC15, WNT9B, ACVR2B, AOC1, TMEFF1, HOOK1, MYH16, SLCO1B3, SETDB2, PRKAR2B, ABCA1, HSPA1L, CFAP418, MAL2, USP24, PFN2, DPP8, EDAR, ZC2HC1A, B4GALT6, LRRTM3, ARHGAP5, XKR9

Column: 41419_2024_7110_MOESM2_ESM.xlsx-gene_exp_significant_with_symbo-Symbol
Genes (1276): PEDS1-UBE2V1, BEST4, CCNE2, DDX60L, CAPN14, MYH16, ZBTB6, THSD7A, ME2, LRRC58, NAP1L2, LRRC40, POLI, ZNF678, NCEH1, CEP126, PRF1, DZIP3, SOCS5, ECT2, CENPK, FIBIN, AKAP9, MICU3, GANAB, CEP350, DOK7, H4C2, NPR2, TCEANC, RBMS1, CDKL1, EIF5B, SLC7A11, NAP1L3, EEIG2, NCAPG, SEMA3C, CCNH, CTSF, SEPSECS, ZNF518A, VPS13B, ADPRH, HELB, DCAF17, PEX11G, SYCE2, KIF5C, TAF13, ARHGAP30, TNS1, GPNMB, POPDC1, ZNF641, AGMO, ZNF280B, FBLN2, CENPE, SBNO1, ANKRD18A, CACNA1G, CIMAP3, POU2F1, USP16, ATR, CFAP43, SGO2, ZBTB34, NEXN, MMS22L, CLDND1, FREM2, ARL5B, MTR, ABCB10, LMNTD2, AIDA, CATSPERG, EIF4H, LILRA6, LSM6, DYNC2I1, FGF2, MIS18BP1, SIGLEC15, C5AR1, NEDD1, NHLRC2, ZNF292, FAT4, USP47, MUC2, ARMH1, C22orf15, PTPN20, C11orf21, RTL3, ZNF195, SLF2, DPP8, CIART, SEMA6B, VSIG2, INO80D, POLR3G, SLC35B4, IL1R2, WDR72, SKIC3, XKR9, SUZ12, UTP23, DNAJC24, NMT2, LMNTD1, CHIC1, PBK, TAF9B, TNFAIP6, ZHX1, GOLGA7B, SEC24B, CAB39L, CD38, ZFYVE16, RAD18, PRRT1, C21orf91, GAS2L3, BTBD19, VAMP7, INTS2, DGKH, EFCAB7, TMEM163, BLM, H4C1, RIPOR3, BBC3, EIF3J, KAT2B, RPRML, PLIN5, EDEM3, DIAPH2, TMOD2, DMXL1, YPEL1, RAB39B, BEND6, SLC23A1, CD7, LTN1, TMEM239, GPR152, MGA, NR4A2, PDE8B, CEP97, DTWD2, FHIP2A, FAM86B2, NEMF, TMF1, FGA, GTF2H2C, RNF19A, GPRIN3, MYLK3, SLC6A11, ARHGAP4, GADD45G, MAL2, ZNF681, PARD3B, SLC2A3, DENND1B, IMPA1, CAPN7, PGBD5, GOLGA4, HIF1A, CD96, KTN1, MTX3, HYDIN, TBC1D12, EIF4E3, GCNT4, SQSTM1, PYROXD1, ATAD3C, PTBP2, TUT4, NIPBL, DIPK2A, ULBP1, PPAT, DYNC2H1, EEA1, MYSM1, ESCO2, RAVER2, IL19, SREK1IP1, SEC16B, ZNF501, PHACTR2, TAOK1, GPR180, UBD, CACFD1, PUM2, RASSF8, IPMK, CCDC138, ZBTB41, DLAT, SRFBP1, TWF1, VGLL4, DNM1L, QPRT, FOXB1, RC3H2, UTRN, GNA13, AGPAT1, TRMT1L, TMEM117, DEPDC1B, MYH3, CPNE3, PRRT3, FSTL5, ARC, CBX5, GMFB, SNX10, SLC25A34, TMOD3, GPR3, ITSN2, LARP1B, MEGF9, P2RY6, NIPAL1, ZCRB1, MOB1A, NF1, SUCO, ILDR1, NEGR1, CD2AP, SNX13, TMEM154, IKZF4, C4A, SPHK1, RAB28, TLR4, NOC3L, MITF, RDX, DMC1, TGM4, CALD1, CEP162, RAD50, PRKACB, KRT32, RIBC1, CCNJ, SPDL1, PCDHA10, CCDC88A, HSPH1, CYP21A2, ZNF614, ARL5A, RAPGEF6, C1QTNF6, XYLT1, ARAP2, POLR3B, CDKL5, TRIM32, SCAND3, MIGA1, MAP4K5, TCP11, VPS54, ESF1, LRRC49, CHM, SLFN12, PSD3, SERTAD4, REV3L, RGPD6, AKT3, DENND5B, LGALS2, SFT2D2, SMARCAD1, DNAJB14, CDS1, AHCTF1, GNPTAB, EDAR, GNPNAT1, PCM1, ATAD5, STK26, PBXIP1, ZBED6, AKR7L, SOWAHD, KDR, PCDHA11, MAP4K3, AP1S3, RNF6, TRIQK, TCIM, OTUD4, EDARADD, KCTD9, ABCA5, PKN2, HOOK1, TMEM98, TTC3, CENPQ, RFX8, CEP120, CHUK, UAP1, HAUS6, CFAP70, LRCOL1, PAXBP1, ATRX, MIPOL1, FAM9B, RNGTT, ATAD1, SYNGR4, STAG1, FCHO2, NBPF10, TMX3, SHD, SOS2, JKAMP, YJEFN3, H4C4, ARL14, RAD17, ELL2, KATNAL1, DEPP1, NBN, VGLL3, PTPDC1, CCP110, BIRC2, MYO5A, PMS1, WDFY3, MTUS1, BLNK, TMEM176B, DDI2, CCDC32, SPIN1, EPRS1, SMN2, DMXL2, UCHL5, MFAP2, WDR89, APLF, SOCS4, APLNR, TMEM47, CEMIP, FSIP1, GPER1, ZNF644, ZNF215, CPNE5, LIFR, CRISPLD2, DIPK1A, SIRT1, TAF5, CSPP1, SERPINB4, MAN1C1, OGFR, WDR86, XPO4, TRIM74, DNAJC13, LRRC24, KCNK10, PPP2R5E, DICER1, SCAF11, VPS13C, TUBGCP4, NDFIP2, ERAP2, IGFBPL1, DDX60, GLS, NRG4, SCN5A, SAA4, MSC, CPEB3, CFAP45, BAHD1, C17orf107, ACTA2, FAM91A1, SAMD9, SCX, NUFIP2, AP1S2, CCDC6, RMI1, FAM133B, ASCC3, MRTFB, USF3, TAF1A, SREK1, ADGRF5, DNAJB11, CAMSAP2, MYCBP2, SLC12A2, ITGA10, B4GALT4, TMPRSS2, DLX6, PCNX3, ANKRD29, DNAAF19, RWDD3, TDRD3, SP4, SMC2, WIPF1, SMIM5, SMC4, MFSD6, PPIG, DHX29, ZBTB10, MBP, ZNF658, ZDHHC18, TPH1, CDK5R1, DKK1, TRIM23, SMC3, MGP, ATM, RBBP6, ARPP19, MPP4, DLG1, RPS6KA6, CUL5, EXOC5, DCAF13, IL17C, IDI1, SGTB, GPRC5D, LPP, CASP8AP2, DYRK2, PLCXD2, CAPZA1, RNASEK, MAP1LC3A, LIN7C, HAUS7, KLF12, CPLANE1, NRIP3, SERPINA3, MOB4, RICTOR, CCAR1, OSTC, ACOX2, ITGA6, PODXL2, LCORL, TMED8, GLI1, TOPBP1, PLA2G1B, SLK, RAB27B, KCTD12, ZC3H6, AGO3, YES1, LIG4, MBNL2, RENBP, VTI1B, DNAAF8, C1QTNF5, KIF18A, STRN, PAQR3, ARL13B, GBP3, USP53, STAR, SEC24A, ZNF770, SACS, PTPN11, UBASH3A, GC, BAG4, TRAM1, RIF1, RNF225, MID1, CRIM1, CUL4B, LNPEP, TEAD1, CLDN16, TLK1, ANKRD33B, ABCE1, TNF, FSBP, DAAM1, DBT, TMEM151A, CASD1, PGAP1, DNAH11, PBRM1, TMEM64, SUCLA2, BIRC6, ZNF618, VRK1, MBOAT2, PCDHGB7, GABRR2, APOOL, AHI1, SLC39A6, PHIP, PPM1L, SIKE1, SEC14L5, SCGB2B2, FAM3C, SSX2IP, LMBRD2, RNF138, ZNF491, DENND1C, MBNL3, VASN, FER, SGSM1, DCPH1, PLS1, AFG2A, MLH3, H4C3, CFAP54, VPS37A, HELZ, RAI14, RDH5, MAMLD1, CEP63, NDUFAF4, GFOD1, DNAH14, DST, MTBP, RSPH1, PODN, DNA2, HDIP1, NBEA, FAM161A, SLC60A1, FNIP1, ASAP2, MAP3K21, VSTM5, RIMKLA, KPNA5, IDE, KIF3A, CLSPN, ALPL, MTMR9, AGPAT5, ZNF654, RRM2B, MSANTD4, MALT1, KAT6B, IL6R, COMMD8, UTP20, RASEF, MRS2, PTPRCAP, PIBF1, DYNLT3, BRIP1, ARHGAP18, AKAP12, TCF4, CCDC68, EPB41L4A, CFL2, ZNF484, R3HDM1, VPS50, MIS18A, ZNF699, ALMS1, SLC38A3, FRYL, DHX36, NFATC3, SESN3, BIRC3, QSER1, PIK3C2A, ABCD3, BCLAF1, RGPD8, PDS5A, ANKRD18B, PTPN13, TOP2A, RBM27, STXBP3, ZC3HAV1L, MBTPS2, NFIX, B4GALNT3, GOLGA6L10, RBBP8, RRH, SWT1, OR2I1, HACD2, DLC1, FAM171B, C18orf54, SHPRH, RRP15, SLC36A1, NIPA1, MCM8, GET1, DGKE, RANBP6, TTC14, UPF3B, DEPDC1, IL6ST, UBA5, GRAMD2B, PPP4R4, TPR, ZYG11B, SCTR, PPP1R12A, ACAP2, XRN1, CCDC66, AGO4, RSBN1, B4GALT6, RAPGEF2, CCDC186, SVBP, KLF6, IFT74, SMCHD1, CCNT2, EREG, CEBPZ, ARID2, CILK1, KLHL28, IL10, PGAP3, TMEM263, CYP2D7, CALU, TNFSF15, LRRC8B, CD22, GPR146, RTN4R, PAG1, SLF1, MIOS, DEK, RAB23, PRPF40A, FAM111B, RNF182, AGL, IBTK, L1CAM, MAF, USP1, STARD4, KIF1A, TAF2, STIMATE-MUSTN1, CFAP418, SLCO2A1, NEURL2, KIF20B, LY75-CD302, BORA, ZNF630, NAA16, PRKAR2B, ZNF260, MIER3, OXCT1, OSBPL8, LATS1, FCF1, C4orf36, ZNF177, SLCO1B3, NUF2, ENPP4, ARHGAP12, SLC26A2, MDM2, DCLRE1A, SMC6, RASGRP3, ARHGAP28, FOSB, ZNF529, CCDC183, CWC22, KIF12, EIF2S2, SLC16A7, IRAK2, ADHFE1, UCN2, SASS6, NBPF20, CLOCK, ZDHHC17, SUCNR1, HMCN2, TAB2, LRRTM3, ALKBH8, TTC21B, ERCC6L, GTF2H2, ATAD2, ANKRD50, ZNF510, OTUD6B, MAP9, CENPC, DNAJC10, TNFSF18, SPIN4, PTAR1, DENND2C, ICE1, RB1CC1, NPAT, ANLN, UBA6, GCC2, BICDL2, FAIM2, TRIM36, KDM7A, ANO5, SCYL2, RPRD1A, NR5A2, TIMD4, PXK, BBX, ARHGAP5, SLC27A1, ZCCHC3, IFITM10, HECTD1, LRRCC1, ACADSB, BIRC7, SH2D7, CAV2, FERRY3, MACIR, CSF3, ABCB1, HCAR3, TFAM, ZC2HC1A, CPAP, KCNK7, APAF1, DCLRE1C, TBL1XR1, ANKRD36, DENND6A, EPM2A, PDE5A, RANBP2, ERVW-1, NIN, C2orf69, HYCC2, OXTR, ANKRD46, IL17REL, LYSMD3, NRIP1, HSD17B14, SCFD1, NBPF19, KATNAL2, JAZF1, CXADR, REL, NAB1, C1GALT1, KNL1, ATP11C, ZNF449, ALS2, RBM15, LPGAT1, MARK1, ZNF280C, ZNF92, ABCA1, GALNT5, PIGK, CAPRIN1, CEP135, KRR1, ASPM, MED12L, CITED1, SETD2, NXT2, MYO9A, CREB3L4, YOD1, PRKD3, IL1A, OSGIN2, KLHL23, SKA1, CIP2A, RINT1, PMAIP1, SYT1, ELFN1, CEP83, ZGRF1, TASOR2, TDO2, TBX15, CHGB, PDHX, RTCA, AK6, ENTPD7, EMC2, ABHD14A-ACY1, GP1BA, GPX2, SGMS2, CCDC18, ALOX12, USP34, NAA15, SNTB2, PTCD2, NPC1L1, TP53INP1, DSG3, SORCS2, RAB11FIP2, LCOR, PANK3, MOB1B, PIPOX, PAPPA, SECISBP2L, ZBTB38, GPD2, PLEKHA1, MMP9, RAB30, G2E3, FGF11, ROCK1, TBC1D5, MED13, GGT5, SYT3, PFN4, KCNE4, PUS7L, PCDHGB2, RBL1, CHN2, KLHL15, DNAJC6, CMAS, H3C8, GNAT2, DNAJC25-GNG10, FBXO32, H4C13, RSF1, HSPA12B, ADRA1D, NEMP1, GBGT1, AGTPBP1, CRPPA, OSTM1, F3, BMF, FGD4, IFT27, KIF11, BOD1L1, LRAT, BTBD16, CARF, DNAJC2, ERLN, C5orf24, MEOX2, TUBB8, ZNF25, EPHA7, NEK1, HIPK3, MAP1B, SETX, INPP4B, MED26, HSPA1L, SELENOI, ZDHHC21, ZDHHC20, MPHOSPH9, PFN2, SCD, HSPA4L, PLK4, KCNC3, TNXB, LARP4, TSLIG3B, CCDC15, SNX32, FAM184A, DDX46, FEM1B, SCML2, LMTK3, CCBE1, FRS2, AP4E1, CEP152, ARMCX5-GPRASP2, HOOK3, ASB2, UGGT2, CPXM1, FKRP, USP24, SYNE1, FKTN, NAA25, LRCH2, SULT1C4, SBK3, TMTC3, CHRNA10, RLF, ICE2, USP15, SLC30A4, EAF1, DNAH3, E2F7, ERP27, SYDE1, IFNAR1, KIF21A, FASTKD1, JMJD1C, PRKG2, KCNT2, PRMT3, TRABD2A, GNB4, B3GALNT2, AKAP11, C1S, RFK, MAX, PAX5, SLTM, C4B, ANGPTL6, CCL5, PTBP3, LNPK, PGM2L1, RNF17, MGAT4A, PCDHGA10, TMEFF1, RFX7, FKBP3, NUP50, CENPF, CYTH4, MNS1, STS, ECSCR, ADISSP, ZNF451, CLVS1, EIF1AX, OLFML2B, IFT80, GARIN5A, DNTTIP2, HDGFL3, KCNQ4, KRAS, FLG, SCUBE1, FAR1, CYB561D2, SERPINE1, SNRNP48, SLC4A7, BMP2K, SYNGR3, PDE2A, KIAA0586, TTK, ZNF711, FRMPD3, ATG2B, ACVR1C, VPS13A, RHOBTB3, RTKN2, GDF15, TET2, NEK4, GSX2, EMB, SAMTOR, MIB1, NUDT13, KIF15, WDHD1, COL15A1, PRUNE2, GOLGB1, ZFX, ADGRG6, ARFGEF1, FAT3, CCDC181, RFLNA, EDN2, CRYBG3, CORT, SETDB2, KPNA7, WDFY1, POLR1F, TRDMT1, ZNF440, SNAPC1, BDP1, ATP5MGL, CEP295, DNAH7, AOC1, EOGT, PIWIL1, RAB8B, PPP1R18, ATP2B4, UHMK1, TRPM7, IGFBP1, SAXO5, RUFY2, STXBP4, CHD1, PLA1A, DAAM2, LRRC55, EVI5, FBXO24, PAPOLA, PLEKHG1, BMI1, SMG1, USP38, TASOR, ADAMTS1, ETAA1, GPR162, ROCK2, OPA1, RIMOC1, CIMIP5, ACVR2B, PCNX4, SLC5A3, NCKAP1, NRCAM, HSD17B2, SPTSSB, CLCA2, ATP11B, ATOH8, KIAA1586, KIF17, CACNB2, OSBPL5, ACSL6, PIWIL2, SENP7, TBK1, SMIM12, DBF4, LACTB, RASA1, SP9, LAIR1, RPGRIP1L, BACH1, COLEC10, PPP6R3, RALGAPA1, IL11, BMAL1, HCST, FAM199X, FNDC3A, U2SURP, CLEC2D, LMLN, LAMTOR1, RUNDC3B, KIF5B, FST, WASHC4, NPY5R, UFL1, RO60, CCDC14, LGI3, AKAP5, THOC2, EHBP1, PLCB4, NCKAP5, NUP58, IL1B, PERM1, LRRC7, DDX21, HABP2, PIK3CA, MACROD2, NEDD4, FGD6, TERT, SPOPL, FAM110B, ZZZ3, FAM169A, NEK7, HPGD, RALGPS2, USP25, CA2, TSNAXIP1, AASDHPPT, NAE1, C20orf141, STAG2, CCSAP, ANKRD26, RBM24, BLTP1, ASAP1, WDR35, MAP7D3, ARHGAP42, BAZ2B, PPP4R2, MUC5B, FAM117B, WNT9B, MDM4, TMEM131L, ODAD1, STRN3, PRPF39, ZC3H13, SLC16A6, DSC2, SS18, RPAP3, PIK3CB, KIF14, CACNA2D1, JAK2, DIO2, EXPH5, RASA2, TXNDC16, KLB, MYBL1, ARFGEF3, TLCD4, PDZD8, CYS1, DOP1A, ZFC3H1, PNN, ANKRD36C

Column: 41419_2024_7110_MOESM3_ESM.docx-0-Primer_Name
Genes (18): BBC3, SLC2A1, CASP3, CCND1, GAPDH, HK2, BAK1, JAG1, PFKP, NOTCH1, PMAIP1, FAS, LDHA, PKM, HES1, BAX, HEY1, TP53
